Paper: PMC8881849
Gene lists read by software from the paper's tables and supplementary files (Rummagene). Names were converted to human gene symbols, whatever the organism studied; row order is not kept.

Column: 12864_2022_8386_MOESM1_ESM.docx-0-Unnamed_0
Caption: the RT reaction, we used three TSOs with distinct properties, as shown in Table **1**  Additional file 1: Supplementary Table 1. List of gene-specific primers that were used in the present study. The melting temperature of each primer was calculated with Primer-BLAST designing tool
Genes (9): BCL2L12 KLK2 KLK12 KLK10 KLK5 KLK7 KLK8 GAPDH KLK3
